Paper: PMC9166710 (part 2 of 3)
Gene lists read by software from the paper's tables and supplementary files (Rummagene). Names were converted to human gene symbols, whatever the organism studied; row order is not kept.

Column: 42003_2022_3485_MOESM7_ESM.xlsx-Genes_-_PANTHER-Unnamed_27
Caption: classify the identified proteins. PANTHER molecular function analysis (Figs. 2a, S2, and Supplementary Data **4**)  Supplementary Data 4
Genes (44): CIMIP2A, MUC5B, PMFBP1, DNAH7, TEKT5, VAPB, CCDC136, DNAH8, SPAG17, NDUFA10, SQOR, CFAP57, CCIN, CCDC40, ALDH7A1, ATP5PB, DNAI2, MMAB, ACAD9, HYDIN, DNAH17, TEKTL1, TEKT3, RSPH1, EFHC1, ACADSB, ACOT7, DNAI4, DNAH12, CAPZB, KRT19, SPMIP6, CFAP91, AK7, SCCPDH, GK2, CFAP58, ENKUR, DRC3, ETFA, NDUFS1, ARMC12, CCDC39, HADHB

Column: 42003_2022_3485_MOESM6_ESM.xlsx-Gene_List-Significant_P_0_05
Caption: The identified zincoprotein dataset was assessed by multiple PANTHER analyses**3**  Supplementary Data 3
Genes (96): GK2, HSPA9, ACTN1, CCIN, C1orf56, PDZD9, NUP58, RGS22, DEFB112, RAB2B, ODF2, DLAT, RNASE9, ACTN4, PRUNE1, HYDIN, CCDC196, SPR, ETFA, HSPD1, ENKUR, CLMN, DNAH17, PLCZ1, NUP54, PPM1B, TIPRL, SPATA19, CFAP58, PSMB4, MDH1, ACADSB, ATP5F1C, CCDC40, ISYNA1, GPHN, DNAH7, SCCPDH, SPATA31F3, CFAP57, AK7, FCGBP, CNDP2, DHRS11, CA2, PDHB, CISD1, SQOR, CCDC136, VAPA, CIMIP2A, ABHD10, IGBP1, PCMT1, DNAH12, NME2, ETFB, CCDC39, PSMB1, TSTD1, CIMIP4, HIP1, TUBB4B, CABYR, PSMA3, LDHAL6B, ARMC12, CCDC42, HADHB, PACRG, BLVRB, ALMS1, PPEF1, PSMA8, GARIN3, EFHC1, LRRC37B, SAXO1, DRC3, IMMT, PTPA, MCCC1, TEKT3, SUGT1, S100A14, BAG6, DNAI4, PEBP4, PDHA1, IQCN, ALDOA, MMAB, VAPB, STKLD1, ACADVL, SPEM3

Column: 42003_2022_3485_MOESM6_ESM.xlsx-Gene_List-Tendency_0_05_P_0_1
Caption: The identified zincoprotein dataset was assessed by multiple PANTHER analyses**3**  Supplementary Data 3
Genes (56): CUTA, NDUFAB1, ACAD9, CRNN, HSD17B10, IDH3B, RAB2A, CDH1, CFAP52, ACADM, GPD2, NADK2, NME1, TUBA3D, DNAH10, EFHC2, PKM, GARIN4, MNMIP1, PSMD9, PSMA1, SPAG17, DSP, XPNPEP1, SEPTIN10, TUBA3C, GATD3, PSMA6, TEKTL1, SEC13, CPA5, SPMIP6, CUTC, TUBA1A, ALB, ACOT7, ODAD4, PPP3CA, SSNA1, SPAG9, ELSPBP1, DYNLT1, TSSK4, LYPD4, ATP5PD, ALDOC, CCDC63, PSMB5, CP, SPATC1, ATP6V1B2, PSMA5, HK1, PFDN2, SPINK2, ARMC3

Column: 42003_2022_3485_MOESM6_ESM.xlsx-Gene_List-Not_Signifcant_P_0_1
Caption: The identified zincoprotein dataset was assessed by multiple PANTHER analyses**3**  Supplementary Data 3
Genes (1514): NDUFS7, IGHMBP2, CEP70, KLHL10, MNS1, MYG1, IPO5, RNH1, PITHD1, C4A, ALDH1A3, CLXN, ISCU, PSMF1, ADK, UGDH, AKR1B1, LZTFL1, APOO, GDA, LONP1, PRPF19, LIPE, ATP5PB, RPN1, FTMT, GGT1, UBR4, CCDC33, KRT14, SARDH, PFN1, NDUFB6, ARF3, TMEM38B, RAE1, DCTN2, MAT2A, PLEC, GFOD2, COX6A1, LETM1, GAA, ALPL, NDUFS5, HNRNPAB, LMNB2, PPIB, CPE, BLMH, MMP2, NUP210L, SEPTIN2, HSP90AB1, CCT8, ANXA4, RIMOC1, MVP, THNSL1, ALDH6A1, TWSG1, BDH1, THBS1, NTNG1, GPX5, TSPAN8, MAT1A, FAHD2B, LUZP2, CSNK1G1, GRN, ETFDH, RPL28, H1-4, CCT6A, NME3, RPS19, SPAG6, KRT72, LDHB, HIP1R, VPS26A, IZUMO4, LMNTD2, SNRNP200, RALGAPA1, RELCH, RAD23B, TGM3, SUCLG1, AQP7, CARS2, GOLM2, HSPB1, FAM3B, NUDT18, GOLGB1, SEPTIN8, KRT23, BAG2, TEX26, FAM185A, EFHC1, MAN2B2, NSFL1C, BOLA3, SLC25A3, SLC4A11, ASPA, RPS18, ODAD2, SLC25A20, DCTN1, HSPA1A, FBL, MMEL1, CYLC2, PCBD2, CFAP44, NDRG1, KRT7, CIMIP7, DRC7, PTPA, HTRA2, PARS2, LAMA5, PYGB, RABEPK, ACOX1, METAP1D, LRRC18, HSPA1B, MYH14, VARS1, NUP205, AKR1A1, CCT3, GPX4, HSPBP1, GOLGA5, EEF1B2, KRT34, ACTR2, ELOC, CFAP20, KRT15, ALDOB, UGT1A6, PSME3, VRK3, PRPS2, HDAC11, CLYBL, IMPA1, CYRIB, AGXT2, MTCH2, UFD1, HSPE1, TMEM209, H2BC15, SPATA31H1, MTHFD1, ACE, DDB1, COIL, ACTRT1, TPI1, ANXA2, MFGE8, TUBB2A, PRKCSH, PRDX6, PSMD13, RPIA, H1-3, GID8, SPMIP2, MT-CO2, ALDH7A1, RPL5, MYDGF, FSCB, PPM1A, S100A2, RAB1A, GCSH, IQGAP2, UQCRC2, EFCAB5, SERPINB5, ALOX12B, PCCB, VAPA, CHGB, KPNB1, ACOT13, GLIPR1L1, FMO5, HYOU1, ARRDC5, TPM3, FNDC8, CSAD, SAXO4, ACTA1, ATP6V1E2, SPACA9, D2HGDH, DNAH2, ACO2, SERPINB12, DDHD1, MT-ND5, APOH, WIPI2, PPA2, MS4A14, IL4I1, VCL, PAOX, OGDH, TBC1D21, VDAC2, CFAP77, PDIA4, MACF1, ARPC3, GSK3B, H1-2, VARS2, SPATA18, TCP1, GSTK1, UBE2D2, PDE6D, AK2, GALC, SH3GLB1, RPLP0, DCAF7, PDXDC1, DYNLRB2, ACOT4, VAMP3, TIMP2, STXBP2, PROS1, EDDM3A, SLC25A1, DNAJC11, OPA1, NDUFAF8, PGM1, COASY, CYB5B, CCDC146, ACTBL2, TSSK6, LACTB, FGG, EEF2, COX6B1, RANBP1, CYB5R3, AGRN, NDUFA12, PHB1, SRR, SPMIP4, SPMIP8, CFAP126, DNAH3, NQO2, VDAC1, FHL1, ATP6V1D, HAL, TNFAIP2, CDSN, FSIP2, CAND1, CHCHD6, TUBA8, YWHAQ, GANAB, SPTAN1, ITIH4, HAGH, ARPC1A, DYNLT2, GNMT, TGM5, EFEMP2, RSPH14, EIF5, KRT27, PTS, CAPN1, MYL12A, PADI1, COXFA4L3, ENO2, SAMM50, SOD3, CAPZA2, KRT5, CPT1B, S100A10, ATP5F1B, ABHD16B, PSME1, KCP, SPATA31F3, EIF3C, PPP2R1A, SEC31A, ACRV1, ACSL6, CYCS, SPTBN2, SEPTIN12, DRC5, ACTRT2, HDHD3, CLSTN1, TPM1, FH, HMGCS2, OTUB1, MANF, KRT80, FDX1, RAN, HADH, PGAM5, YWHAG, NACA, FTHL17, PAM, YBX3, GNB1, IDI1, TST, AMDHD2, NDUFA10, H1-6, DNAI3, CCDC27, NSF, UBXN6, GLRX3, CT83, POF1B, GLYCTK, ZPBP2, HNRNPM, GSTZ1, NHERF1, CFAP90, TMED4, RPL3, GMPS, ATP5MF, ACAT2, ME3, BCS1L, ACR, NPM1, PTGR2, NDUFA2, PRKACA, FN1, PPIL6, NUP188, RANGRF, GPHN, SPMIP10, TPM4, ROPN1, HSD17B1, SLC2A5, RRAGC, SPEF2, ACTG1, VBP1, CFAP119, WDR77, PGAM2, TAGLN2, HSPA8, BSPRY, KRT36, GOT1, KRT10, EVPL, RAB1B, PPA1, TOMM40, NAGA, ASRGL1, PSMC1, HSPA9, CCDC38, H2AC18, PLBD1, MTRES1, ETHE1, RAB11A, H2AC7, SPMIP1, DDI1, CABCOCO1, ATP8B3, MCTS1, PMFBP1, RCC2, KRT3, HINT1, CTSV, TIMCC, GSTT4, PDPR, AK9, RAB8A, DPP3, CDRT4, RAB7A, NIT1, ODF2, DUSP21, DHRS7B, STX2, HNRNPDL, CHD3, ATP6V1C1, ATP1A4, SPA17, GGCT, RANBP3, ACTC1, ISYNA1, EIF6, CALM1, BKGD, SDF4, DSC1, SEC23B, NDUFA5, SEPTIN3, BAIAP2, PAFAH1B1, PRDX3, BSPH1, PDHX, SPACA3, PRMT5, PTRH2, DRC1, ADAM2, MELTF, RRBP1, LDHA, FUCA1, CHDH, CST7, SPATA31D1, SKP1, SRI, UROD, SERPINB6, VWA8, HNRNPH1, OAZ3, KHSRP, PRDX2, EFR3A, CKAP5, ALDH18A1, PDIA3, CALR, EGF, GBE1, CFAP263, NIPSNAP3B, DNAI4, CES1, IDH3G, RPL23A, PLS3, HNRNPR, PSMD3, YWHAE, GAS6, HIBADH, TRAPPC12, ACACB, REG3G, ZMYND12, ATP5ME, PSMB3, SND1, MACROH2A1, PTCHD3, DNAJB6, NDUFA6, FKBP4, PSMA2, RAB4A, PRKAR1A, RPS21, ALDH9A1, DPYSL2, APOA1, CRP, UBB, BPHL, C1orf185, RPS3A, RPS2, TXNDC12, DYNLL1, ABHD16A, CSE1L, PSMD12, LETM2, NEDD8, GMPPA, HEXD, DMAC2L, TUBB4A, H2AC6, AHNAK, DCUN1D1, GSDMA, SCO2, CFAP157, KLK10, NDUFA11, TGM1, DIABLO, RSPH3, PPL, KRT77, MYL6, ITPA, ENO4, GSPT1, HNRNPF, USP4, DDX17, LXN, PHOSPHO1, HNRNPH3, HSPA1L, RIBC1, CFL1, PKD2L2, NMRK1, MUC5AC, VTN, LTA4H, LRRC34, MBD1, PHGDH, NUCB2, CRISP2, RPL30, COX6B2, CST6, RPS8, STRADA, SEPHS1, NDUFS2, ABCB8, CSNK1A1, DGUOK, NUP98, EFHB, H2AC12, RPS27A, DDX5, CUL3, SPATA7, NPLOC4, NDRG3, UQCRH, DSTN, DEFB128, EIF2S1, CSNK2A2, NDUFS8, HBB, CCT4, CLTC, RPS16, NFS1, FBLN1, PHB2, HNRNPA1, EIF4A1, PIERCE2, PSMB4, LRRC74A, CSNK1G2, KRT2, TIPRL, LYZL6, HEXB, ATP5MK, SPATA20, SPACA1, S100A8, FGB, TEX55, ENO3, KRT78, HSPB2, RHOA, DLST, ATP5F1D, PPP2CB, HDHD5, MYO6, TUBB, CFAP210, SFN, SPTBN1, TMED10, PGLYRP1, PPME1, NME7, PPP6C, PSMC3, GK, MAP1B, DEFB119, NIF3L1, LCP1, TGM2, PDP1, CFAP184, C6, RSPH1, KIF9, ASL, MYCBPAP, NPC2, ACTR3, CKAP4, SLC25A5, CFAP45, HUWE1, CBR3, DNAJB13, ATP5PF, ALDH1B1, FAHD2A, GLMN, PGK1, EIF4G1, PITPNA, FLNB, YWHAZ, GOLGA2, NDUFA9, PRPSAP1, NDRG2, STYXL1, CDC37, CAPZB, OSBP2, SPATA32, PRSS1, PKP1, RGMB, LRRC23, DPY30, PDILT, GAPDH, BRD3, RNASE4, VCP, TXNRD2, MIF, MACROD1, H2AC21, SPATA6, HSPA4, JUP, CIMAP1B, RPL17-C18orf32, BAG6, GSTP1, CYB5R1, CAB39, SERPINB2, MLYCD, DNAH8, NDUFS1, ARG2, EEF1G, ACTL8, HMGCL, HSP90AA1, ALDH16A1, H2AJ, RPS4X, ADAM7, MAOA, LAP3, NDUFB4, MAT2B, KRT18, H2AC17, ST13, DPY19L2, CPD, NUP62, PDCL2, ATP6V1H, MT-ATP8, CIMIP1, WDR26, ARF1, RMDN2, RNPEP, CS, GBA1, USP7, NDUFAF5, EIF3I, RPLP1, TPP2, PDE10A, MCCC1, ODAD3, ACTB, SEC22B, TANGO2, H2AC20, DNAH5, COX6C, SLC25A11, DNAI7, AK1, TSSK2, HSD17B4, GOT2, PM20D2, QDPR, DRC4, SUOX, CPVL, MORN3, NAPA, HNRNPU, PRPSAP2, EXT2, SRSF1, TKFC, RALGAPB, NAXD, COX7C, PCBP1, KRT73, IZUMO1, KRT4, SLC25A31, NUP93, PDCD5, PRM2, PRPS1L1, SUCLG2, CFL2, LANCL2, STK11, DDX39B, CAMK4, RPS14, APEH, DLAT, RAB10, OTC, CIMAP1C, PPCDC, AKAP3, CIMIP2C, L2HGDH, IGF2R, TEKT4, UQCRB, CAP1, RBM8A, IVD, DEFB136, ATP6V1G1, SYNE2, SPESP1, CBR4, PPP1R7, LCN6, SLFNL1, DRC2, HMGCS1, SPACA4, FTL, GMDS, TFAM, USP5, ST6GALNAC2, ACO1, ABHD10, COL6A3, KPNA4, APOD, DSG1, HSPH1, ZPBP, CA3, AUH, RSPH9, FSCN3, MPC2, PSMC5, SDHB, NDUFB3, S100A7, PEPD, SNRPD3, HINT3, CFAP276, MINDY3, PRUNE1, PPIP5K2, KPNA3, PRPS1, LCN12, MSRA, CPOX, ADH5, FTH1, RPS5, NDUFB9, C6orf163, GLO1, CTSB, SLC44A5, EIF3H, HPDL, LRP2BP, CFAP107, KGD4, ATP12A, PRSS37, KPRP, DYNLL2, NDUFS6, NDUFS3, QPCT, H2AZ1, IDH3A, DEFB4A, DYNC1H1, ACTG2, NPPC, EHHADH, SEPTIN4, SORD, SERPINB8, TCN2, OPLAH, ALDH2, CAPG, RP2, ALDH1L2, GLG1, CIMAP2, CTNNA1, DHRS4, HSPA2, RACK1, GNB2, LRRC51, GPI, DYNC1I2, SLC25A35, EIF5A, CTSF, CFH, UQCRC1, RPS12, PITRM1, PDCD6IP, SORT1, HIBCH, BHMT, IDH2, P4HB, GDI1, ACSL3, DRC10, BBOF1, ERLEC1, GPX3, TSGA10, SYNGR4, HSPA4L, IDH1, SYNCRIP, TRAPPC8, LYRM4, LRTM3, DPP7, PABPC4, UBA5, FSCN1, ACOT9, ACAA2, UQCRQ, ATL3, SRSF4, QSOX1, PC, DNAJB4, MIPEP, CFAP96, MROH1, NUP155, NAP1L1, RAB5B, CCT8L2, NDUFB11, MYH2, GSK3A, MCCC2, EEA1, ACAD10, SPAG11B, EIF3B, WDR1, LYZL4, CCT6B, LPP, SLC25A13, PSMB1, WFDC3, PPP1CC, FNTB, ATP2A3, GLUL, PGK2, ATP6V1F, GNPDA1, CEP128, CABYR, HNRNPC, CLEC11A, MAN2B1, RIBC2, HSP90B1, CCDC183, GFPT1, SERPINA1, MSMB, SIRT5, RPL7, SPAG16, UBE2D3, AKR7A2, BTBD16, EEF1D, SSR4, KRT75, ACYP1, CST3, SPMIP7, NDUFB5, FLACC1, TKT, VPS13A, SPMIP9, GPC2, KTN1, ATP5PO, ARHGDIA, CSNK2A1, COX4I1, ANKEF1, IDE, SNAP23, CNTRL, BIN2, IQUB, UGP2, CYC1, CTNNB1, ACTN4, TINAGL1, HSCB, PRSS55, SAXO6, CCT5, ANXA1, ENO1, NAMPT, FXN, TSSK1B, COX5B, UBC, SELENBP1, OXR1, ALDH4A1, PYGL, PSMC6, HNRNPA3, PLA2G6, UCHL1, TXNDC8, OAT, HGD, CYB5A, CHKB, IMMT, KRT79, CFAP99, NDUFV2, STX7, CATIP, CFAP161, TRAPPC11, ATP2A2, SENP8, STIP1, RDX, CORO1C, ALDH5A1, DNALI1, NDUFV1, CSTB, TRIM29, PPP1CB, PABPC1, TMEM210, MYH1, SCN2A, CPQ, NDC1, CFAP70, DNPEP, GCLM, DMXL2, CPS1, GSR, U2AF1, PSMB6, CEP135, CIMIP4, ADGB, TMEM190, KRT31, CRK, CYLC1, ANXA11, GLB1L, IMPDH2, PTGES3, AK8, ANGEL2, ELOB, PPP2R2A, MORN2, AKAP13, RPL6, PLCD4, HSPG2, GLUD1, CCDC42, GSTM3, COX7A2, PSMA4, AMY1A, KRT8, FAH, STPG4, ASS1, TRAPPC2, AASS, MCFD2, GDI2, CSNK2B, RAB18, ACADL, PSMD4, NDUFA7, IQCK, PREP, NDUFB10, CENPV, NPEPPS, ALDH1L1, MDH2, EEF1A1, PFDN1, RNASE10, MROH2B, GSTM2, ARL8B, CFAP141, HSPA13, MTX1, PGAM1, GCA, ODF1, GRIPAP1, SULT2B1, RPL23, ATP2B4, FUT8, PLG, PLOD3, FUNDC2, STUB1, LTF, CLPB, PYCR3, UPF1, DNAI2, ACADS, RMDN1, ARF4, HSPB9, TUFM, NDUFA13, FNTA, IARS2, UMOD, SLC2A3, RAB5A, RPSA, STRAP, PTPMT1, LRRD1, TXN, MARCHF10, RANBP9, CFAP69, ERI3, PHYKPL, ATP5IF1, H2AZ2, KLK7, NDUFB8, CRISP1, ACTL9, KLK8, NGLY1, MTPN, RAB11B, SCAMP2, PODN, HSDL2, EIF2A, HERC4, NDUFC2, UQCRFS1, XPO1, LRRCC1, L3HYPDH, ACTA2, RTCB, CLTB, RPS10, PPIP5K1, PNP, PSMA7, TUBB6, SDR9C7, IQGAP1, MAN2C1, CPT2, RPL24, SUCLA2, PPP2CA, DNAJA3, CAPNS1, LDHC, MDH1B, POLDIP2, SPACA5, TRAPPC3, KRT12, ERP44, VAT1, LRGUK, FAM151B, SLC25A10, H4C1, AKAP4, HNRNPA2B1, PPP1R16A, CLTA, RRAGB, NUMA1, MMP7, EZR, PRCP, SERPINE2, SERPINB3, RRAGA, CBY2, ATP5F1E, DLEC1, RGN, DAZAP1, ATP5MG, RBBP4, SEC23A, RABEP1, A2ML1, H3-3A, LMNA, PPP4C, YWHAB, PFKFB2, DYDC1, MMUT, CFAP46, SAMD15, LYPLA1, LMAN1, CTH, PEBP1, NDUFB7, FER, PSMC4, TXNRD3, XYLB, CFAP97D1, CTSL, XPO7, TMSB4X, HDLBP, SLC25A6, RGS22, SCP2, FLNA, MORN5, ACSBG2, PFKL, SQOR, VDAC3, CIMIP6, TEKT5, CRYZ, PSMD11, PSMD2, TPPP2, DNAH1, ACTRT3, FABP5, RAB4B, CPNE3, HADHA, H2AC4, ADAM32, KRT1, EPS15, ADPRS, WFDC2, FAM3C, DNAJC5B, CENPF, DMGDH, CTPS1, STOML2, GMPR2, CFAP91, AP1B1, DNAL1, TIMP1, HNRNPK, KRT71, RAB14, TLN1, CFAP206, SPMIP5, NUP35, SARS2, RANBP17, TIMM50, PSMC2, COPB2, ACSS1, GGH, SDHA, CEP41, GGPS1, GARIN2, GFUS, DNAJA4, CCDC83, LGALS1, GP2, SPACA7, RTN4, ACLY, TUBA4A, PSMD6, HNRNPH2, MATR3, UBA1, SUGCT, LYZ, PRDX5, MAST1, COPS3, TTC29, PRDX4, MLF1, PFKM, GAPDHS, COPA, ATP5F1A, QRICH2, ALDH1A1, HPRT1, TUBAL3, S100A12, DDX19B, CRAT, NONO, RNASE6, CHCHD3, CFAP65, CST11, TSFM, NDUFAF7, CCT2, CCDC81, ATP6V1A, KRT84, SOD2, AFG3L2, GCLC, ALMS1, MYH9, RPL4, EIF4A2, PRDX1, GSN, TEX101, TMF1, TXNRD1, GARIN1A, C1QBP, NUCB1, PARK7, NUDT2, EPPK1, TMEM202, PSAP, FAF1, TPR, ACTL7A, AGA, H3-3B, PLBD2, CAPZA3, TMED9, TEKT1, CTBS, LANCL1, UBA6, RPL12, ITM2B, CFAP144, COX5A, ALAD, ODAD1, G6PD, ACRBP, ESD, HTATIP2, ABCD3, PSPH, PKDREJ, CLU, PRR30, DNM2, GALNS, SRSF2, RBMX, LY6K, ANXA7, SPAG8, TMEM89, PGP, ECHS1, CCS, CAPN11, PAICS, S100A9, ALDOA, EQTN, ZAN, TF, RSPH6A, TK2, RAB5C, ASAH1, RBX1, IQCF5, VIM, GNPAT, S100A16, PSMD1, NPEPL1, NUDT5, ACAT1, TFF3, LCMT1, AHCY, PPP2R5A, C3, H3C14, DRC9, PRKAR2A, LGMN, AIFM1, PSMD7, CNIH2, CAT, NME8, CMPK1, ARF6, DNAL4, RBM14, CIMAP1A, HEXA, RALA, TRAPPC6B, SERHL2, PRSS8, UCHL3, SLC25A12, FAM194C, TOMM34, OCIAD1, NME5, DDX3X, GNPDA2, H3C6, ROPN1L, RARRES1, RPS7, NIPSNAP2, ACTL7B, TEKT2, SEPTIN7, ETF1, DKKL1, RPL26L1, UBXN11, MPI, RPLP2, WDR44, DNAJA1, HSPA5, YOD1, CALM2, GSTO2, WDR93, DDAH2, CLIC1, UFM1, DLD, CETN1, GRK3, PRSS54, SPMAP2, CTSD, CLPP, NDUFA8, SMCP, ACTR1A, NDUFB1, COL18A1, NIT2, PA2G4, CTPS2, SLC25A19, RPL22, SPMAP1, ANXA5, PHPT1, INPP1, DNAH12, CCT7, OXSM, CFAP251, ARG1, ACSL1, PGD, PSMD14, BRD4, STARD10, INSL6, CFAP74, AAAS, TBC1D24, FAM3D, TEKTIP1

Column: 42003_2022_3485_MOESM6_ESM.xlsx-Genes_-_PANTHER-Unnamed_11
Caption: The identified zincoprotein dataset was assessed by multiple PANTHER analyses**3**  Supplementary Data 3
Genes (45): DNAH17, KRT19, SQOR, ALDH7A1, MMAB, CFAP91, CCIN, AK7, RSPH1, SCCPDH, DNAH7, CIMIP2A, CFAP57, TEKT3, VAPB, CYB5B, DRC3, CAPZB, ETFA, ENKUR, EFHC1, SPMIP6, ACADSB, MUC5B, DNAI4, PMFBP1, HADHB, ATP5PB, CCDC39, CFAP58, ARMC12, TEKT5, ACOT7, NDUFA10, GK2, HYDIN, DNAI2, CCDC136, DNAH12, CCDC40, NDUFS1, DNAH8, SPAG17, TEKTL1, ACAD9

Column: 42003_2022_3485_MOESM6_ESM.xlsx-All_Zn_Purified_Protein_Pathway-Unnamed_2
Caption: The identified zincoprotein dataset was assessed by multiple PANTHER analyses**3**  Supplementary Data 3
Genes (1469): PRSS55, GSTT4, IQGAP1, RAB8A, RNASE10, SLC2A3, LDHB, INPP1, PLS3, TPPP2, EVPL, TMED9, FTHL17, FNTB, HSP90AA1, GANAB, DPP7, SEC23B, NME1, NDUFAF8, FTH1, TAGLN2, EHHADH, KRT1, DDX19B, KRT72, CFAP144, VWA8, HNRNPF, ACTA1, CSNK2B, AP1B1, PSMA5, CORO1C, VDAC2, MAN2C1, MACF1, ABHD10, MCCC2, PPIP5K2, CCT5, ZMYND12, FDX1, ACLY, CFH, YOD1, DNAI2, RAB4B, PCBD2, MDH2, ALDH16A1, ACE, CLPB, RAB5C, KRT23, TSSK4, UQCRQ, KRT14, TGM2, SLC25A19, CCT8L2, HNRNPA2B1, DPY19L2, ATP5MK, ERI3, STX2, CIMAP1C, EGF, GID8, VCP, CCT4, HSD17B10, ENKUR, TUBAL3, ACSBG2, LGMN, TXNDC12, SLC25A35, ANKEF1, GAPDH, COPA, THBS1, ATP5PB, TCP1, HK1, AK8, COASY, GSTM3, ATP2A2, FBLN1, TXN, CLSTN1, MDH1B, ACADL, ALB, RPS7, KLHL10, CHD3, CYB5B, TRAPPC6B, NADK2, NDUFA8, AKAP13, FAH, NDRG2, PSME1, GDA, TGM3, KLK8, BOLA3, CSNK2A1, TSFM, DSG1, KHSRP, COX5A, ATP5MF, LMNA, LMNB2, CSAD, RPL3, SAMM50, KRT84, H3-3A, PDCL2, MCFD2, RANGRF, ADK, SPMIP7, SLC44A5, PDP1, FLNA, IDE, ETF1, TSSK1B, GMPS, ACADM, ACR, ARMC12, PLBD2, APEH, SPACA3, DIABLO, GMPR2, CAND1, STARD10, NDUFA13, RPS19, MCCC1, DLST, CAT, CNDP2, GLYCTK, CCDC40, CAPZB, ARF1, MYH9, RPSA, MLYCD, EZR, FLNB, PSPH, SERPINB2, CCDC183, IQUB, BHMT, KCP, ACOT4, ME3, PPP4C, ZPBP, PSMC2, IDH2, PMFBP1, TFF3, ATP5IF1, ARG2, RAN, FSCN1, RP2, RNPEP, EEF1B2, CSNK1G2, COX7A2, FTL, PTGES3, SLC25A13, DNAH7, PSMD6, DUSP21, POLDIP2, SSR4, CSNK2A2, ASRGL1, PC, PEPD, DNAH2, CYCS, ACTL7B, PSMD9, COX6B1, GLRX3, CFAP206, PRKAR1A, PFKM, PLCZ1, CENPF, FGB, CST6, CEP70, OTC, SULT2B1, ERLEC1, RPS21, GPX3, CTSD, PSMD14, UQCRC2, ATP5F1A, GLB1L, MMAB, ACSL6, UGT1A6, PDE6D, PACRG, RPL5, EFHC2, HNRNPH3, RTN4, GOLGA5, NACA, CCDC146, SPMAP2, PFKL, CCT7, DNAJB13, ARRDC5, VPS13A, MAP1B, PKD2L2, ACRV1, RABEPK, OAT, WFDC2, NDUFA11, BRD4, DDX3X, MYL6, ODAD3, MORN3, SDR9C7, RBX1, CFAP70, LRRC23, ALDH6A1, FAM151B, DSP, USP5, ACTR1A, ALDOA, CLIC1, PRSS8, SUCLA2, ADGB, PDXDC1, EFR3A, LZTFL1, MAN2B1, CFAP45, NAMPT, GATD3, SPATC1, TWSG1, NDUFAF5, SAMD15, TUBB4B, HSPA8, PSMA1, KLK7, MT-ND5, GNMT, DNAJA4, BAIAP2, GGT1, COPS3, DHRS4, GALC, VRK3, KRT15, FNTA, YWHAG, SPESP1, METAP1D, PITHD1, RPL22, DEFB112, NAP1L1, HSPA1A, FCGBP, PFKFB2, TEKT2, ACADSB, C1QBP, KPNA3, CFAP91, ETFB, AQP7, CLU, VAPB, LRRD1, NDUFB5, CFAP69, SOD3, AGA, ACTL7A, PROS1, RAB5A, TEKT5, GOT2, DYNLL2, RRBP1, MVP, ACTBL2, EIF2A, STIP1, CCT2, EIF4A1, BSPRY, CTSB, EEA1, RALGAPB, ARL8B, PPP1R7, IMMT, HSPA5, DMGDH, UBB, S100A7, SPAG16, ODAD1, ECHS1, MYCBPAP, PRKAR2A, TIMP1, RCC2, SCO2, ZPBP2, GPX4, SPAG11B, PLG, KTN1, ATP6V1F, SMCP, EEF1G, TUBA8, PABPC4, ACO1, SUCLG2, TRAPPC11, MROH1, LTF, TFAM, PLA2G6, SOD2, NDUFB8, S100A9, VCL, RAB2A, ELOC, GSN, PSMA7, DNAH12, ANXA5, CPVL, NDUFS2, NTNG1, C4A, ODF1, ROPN1, DDI1, ABHD16A, NUCB1, NME5, HDAC11, GCLC, SDF4, AK7, YWHAB, PLOD3, PYGB, C1orf185, CCDC38, ATP5PD, RPL7, GNPAT, NPEPPS, PAOX, DDB1, PGAM2, HIP1R, UGP2, OGDH, TMSB4X, ADAM2, HIP1, RBM8A, SIRT5, RSPH14, RMDN1, TRIM29, CKAP4, PGAM5, DLAT, DRC2, DYNLRB2, PREP, NDUFS7, PGLYRP1, ZAN, SEC31A, HTRA2, IDH1, PAM, ALDH2, UBE2D3, WIPI2, SUGCT, CAPZA2, DLEC1, PSMD13, NIF3L1, NIT1, ACSS1, NDUFV2, MAT1A, CAP1, UCHL1, MFGE8, GAPDHS, CDC37, SPTBN2, AASS, KRT79, CFL1, FKBP4, XYLB, EEF1A1, CRISP1, DYNLT1, QPCT, NIPSNAP2, GMDS, CST3, NDUFB4, ALDH18A1, DSTN, PSMA8, SARDH, PRDX3, SENP8, MYH1, PDHX, AKR7A2, RMDN2, RPL26L1, ACTB, MANF, TST, IZUMO1, CRISP2, PKM, QSOX1, IARS2, CFAP119, FMO5, COX6C, SPACA5, IQCN, COX7C, KRT3, CEP135, SELENBP1, SH3GLB1, ACO2, ARG1, SPAG6, PRDX1, KPNB1, CLEC11A, H2BC5, NUP58, MYL12A, PA2G4, DCAF7, ACTL9, GARIN4, BRD3, TUBA4A, SRI, PFN1, SEC13, KRT31, RPS8, AK1, ALAD, PPP6C, MATR3, GRN, TOMM40, BBOF1, CYC1, SERPINA1, PITRM1, SAXO1, NDUFS6, PDPR, MIPEP, AKAP3, IVD, PGAM1, L3HYPDH, LIPE, NPLOC4, CPE, UBXN6, BTBD16, LRRC18, PPP2CB, SPMIP9, HADHA, UBA5, FABP5, HADH, TUBB, BDH1, NUMA1, CCDC83, EPS15, LMAN1, KRT36, SUOX, NDUFS8, CPQ, DHRS7B, RAB11B, CFAP97D1, PPA2, TRAPPC12, KRT5, GLO1, CA2, CDRT4, BIN2, AGRN, ODAD4, CFAP46, RAB2B, PPIB, DYNLT2, CLXN, PSMD7, LETM2, ANGEL2, RBBP4, TMF1, DNAJB4, DMXL2, PM20D2, PTS, FAM185A, DNAJB6, SORD, TMEM38B, G6PD, MUC5AC, ACAD10, NSF, REG3G, KRT73, HDHD5, RARRES1, CABYR, S100A14, HPRT1, RIBC1, LAP3, SERHL2, NDUFS1, NUP205, GAS6, YWHAZ, SPMIP2, SPATA7, PSMB4, HNRNPR, STUB1, CPNE3, HGD, TPM4, CCDC136, TINAGL1, ACADS, PFDN1, PRSS54, FHL1, HIBADH, GCLM, HNRNPM, PSMC6, KPNA4, RPL23A, NUP62, HSPB9, LRRC51, NME3, CFAP210, CS, CAB39, LYPD4, TIPRL, IQCF5, PPP1CB, DDX5, S100A12, RANBP1, CCS, C3, CEP41, ATP2B4, RPL24, BLMH, CLPP, KGD4, FAM3D, MAT2B, TXNDC8, PRDX2, GCSH, CFAP58, SPACA4, IDH3B, MYO6, HDHD3, CCT6B, EEF2, ALDOB, NUCB2, NDUFB7, SYNE2, DNAJA1, GFUS, COX6A1, CTBS, EIF6, CAMK4, GPC2, LGALS1, CHCHD3, RSPH9, CCT3, NUDT18, GARIN2, PAFAH1B1, PYGL, SQOR, WDR44, IDH3G, ISYNA1, YBX3, GPD2, ENO2, LYZL6, RPS27A, PPP2R1A, ARF6, CYB5R1, ANXA2, RAB10, CUTA, RTCB, EEF1D, CLTB, S100A10, NDUFS3, ATP6V1D, HADHB, ALOX12B, GP2, HNRNPAB, GSTK1, LTA4H, GNB2, COX5B, FUT8, SLC25A1, APOH, HAGH, UBA6, AHNAK, HSPA1L, TEKTIP1, RNASE9, EFHB, NUP93, SLC2A5, LONP1, TSSK2, GOLGA2, TOMM34, NDUFB9, SERPINB6, ACTN4, NSFL1C, HUWE1, APOA1, ATP5F1D, PARS2, ACTG2, ALDH5A1, PPA1, KRT34, DNAL4, RSPH1, CNTRL, SNAP23, HNRNPDL, TKFC, NDUFB10, RAB1A, ISCU, RAB14, ATP5ME, PPP1CC, PTGR2, MAN2B2, GSTP1, LYZL4, IDH3A, GGH, HYDIN, HYOU1, ATP6V1C1, KRT10, RNH1, HSPE1, NHERF1, SPTBN1, HNRNPU, TF, TMEM89, PSMB6, RPN1, KIF9, NUP35, RSPH6A, SNRNP200, AIFM1, SLC25A5, PRDX4, DRC4, CFAP126, SPATA20, PDHA1, ABHD16B, ALDH1L2, SLC25A6, PDIA3, ALDOC, STKLD1, APOO, CAPG, GARIN1A, ETFA, VBP1, OAZ3, AK2, FGG, TSGA10, SUCLG1, ELSPBP1, ITPA, RANBP3, IMPA1, SUGT1, KRT27, CTSF, AKR1B1, HSPG2, DNAH10, ABCD3, LRGUK, CFAP184, CFL2, NGLY1, CYB5R3, ACTN1, DNAH3, PAICS, GSK3B, AKR1A1, CTH, SNRPD3, CPOX, LCN6, EIF5A, RPS12, SPATA31D1, HNRNPC, BAG6, TGM1, NME7, LRRCC1, SRSF4, MMP7, SYNCRIP, MIF, CIMIP4, TGM5, XPO1, SRSF2, PHB2, SAXO4, SLC4A11, IQCK, USP7, DEFB128, NONO, RPS5, EIF3B, MT-CO2, NME8, PSMA3, PSMA4, EFEMP2, CSTB, EIF2S1, SPATA6, CCDC33, ACOT13, ESD, RPIA, MSMB, DLD, CATIP, GALNS, RPL12, DEFB136, DPYSL2, PGD, RPS16, GOLGB1, ACTRT3, NUP210L, COL6A3, RACK1, SPEF2, LETM1, NUP155, ACAA2, MNS1, KRT12, PARK7, CSE1L, GGPS1, ANXA4, LYRM4, ASS1, CPD, UBXN11, RAD23B, HNRNPA1, CUTC, MORN2, KRT4, NUDT2, GOT1, AGXT2, CA3, FH, SPA17, UFM1, RPLP2, OPA1, CRP, SPMIP10, MELTF, CETN1, PPCDC, CIMAP2, PCMT1, ATL3, CST7, UPF1, ACTA2, NAPA, ALDH1B1, HSPBP1, SPACA1, LANCL2, PRPSAP1, CLTC, CPT2, CENPV, U2AF1, PRPS1, CSNK1G1, HSP90B1, LCN12, RRAGC, RPS14, ANXA11, ATP5F1B, CIMIP2A, RAB1B, SKP1, ACAT2, PRMT5, PPIL6, USP4, DDHD1, COL18A1, LDHA, IGF2R, TXNRD1, TEX26, CBR3, QDPR, PCBP1, RPL23, NQO2, STK11, OPLAH, HSPD1, NEDD8, POF1B, PSMD1, UBA1, GLUL, UGDH, RBMX, AAAS, QRICH2, PSMC3, CHGB, PSMD2, VIM, CFAP52, MMUT, ACAT1, ATP6V1H, ETHE1, RGS22, CAPN1, CLMN, SLC25A20, FUNDC2, RAE1, NMRK1, RELCH, EIF5, LACTB, INSL6, RABEP1, GLMN, PPEF1, GBA1, SPR, SERPINB12, DKKL1, DNAH17, DNAJA3, LCMT1, CPS1, TPI1, RRAGA, KRT75, RANBP9, GSDMA, GRK3, TPP2, GFPT1, PPP2R5A, WDR1, GSR, TLN1, CTNNB1, COX4I1, ACYP1, DDX17, NPM1, ASL, AK9, AMDHD2, ATP8B3, L2HGDH, HERC4, GLIPR1L1, SLC25A3, MAST1, TRAPPC2, ACOT7, CRAT, PPL, DRC1, ACTR3, RPL4, HSPA13, SPACA7, PFDN2, DYNC1H1, PDCD6IP, PPIP5K1, FSCN3, ST13, HNRNPH1, ODAD2, GAA, RGMB, FAF1, TANGO2, CCT6A, NPPC, DRC3, PODN, PRCP, PGK2, MBD1, IL4I1, GPI, ATP6V1B2, MTX1, MNMIP1, STX7, DCTN2, DGUOK, NDRG3, RHOA, TSTD1, CDH1, ALDH1L1, AUH, MPC2, SERPINB5, SCN2A, LUZP2, HSDL2, KRT71, ACAD9, SLC25A31, CLYBL, PLEC, GSPT1, CYB5A, RPS2, ATP5PO, COIL, HEXA, UBC, ERP44, GGCT, AHCY, ACOX1, PABPC1, IQGAP2, RBM14, STXBP2, ASPA, HMGCL, ACTG1, KRT2, PRPF19, RPL28, PSMB3, OTUB1, PDCD5, DAZAP1, FER, RAB7A, FTMT, ADH5, BLVRB, CYLC1, PRKCSH, RANBP17, SDHA, TUBA1A, BPHL, CHDH, ABCB8, IPO5, CLTA, EFHC1, TIMCC, PNP, PPM1B, PSMC1, MT-ATP8, TEX101, CKAP5, PPP3CA, FAM3C, SPAG17, S100A8, ELOB, HMGCS1, MS4A14, CHCHD6, SPATA18, KRT7, PSMD3, ALDH9A1, RPS18, RPS4X, CFAP157, SPAG9, BSPH1, NIT2, SLC25A10, OXR1, LYZ, MORN5, GDI1, TPM3, STRADA, UQCRC1, LMNTD2, CCDC81, PCCB, PYCR3, CRNN, ATP6V1E2, UCHL3, KRT18, WDR77, EXT2, EIF4A2, PSMD4, MTHFD1, RRAGB, CTPS1, PRM2, IGBP1, CCDC42, ARPC1A, CSNK1A1, PRDX6, SPTAN1, LRP2BP, ARF4, NDUFB6, ASAH1, TIMM50, GLG1, HNRNPK, TEKT1, SPMIP1, KRT8, TBC1D24, UROD, GMPPA, THNSL1, ACTC1, HSPA1B, HIBCH, CCIN, STPG4, LY6K, MACROD1, NDUFA2, ACSL3, CUL3, ETFDH, PSMC4, SYNGR4, ENO1, SPATA19, GARIN3, GFOD2, DSC1, HNRNPH2, ITIH4, PDE10A, ACADVL, KRT77, STOML2, HINT1, ROPN1L, PDIA4, STYXL1, TMED10, SEC22B, NDUFA5, PSME3, TXNRD3, GDI2, PRR30, ATP5PF, UMOD, FUCA1, LDHC, PLCD4, MMEL1, WDR26, PPM1A, TMEM190, PKP1, ALDH1A1, PTPA, FBL, FNDC8, PTPMT1, DNAL1, TPM1, ARPC3, GPX5, SLC25A11, PHGDH, HSP90AB1, ATP2A3, HSPA9, NDC1, MINDY3, NDUFAF7, SDHB, PHOSPHO1, HSPH1, HTATIP2, EIF4G1, CFAP65, SCAMP2, ENO4, CFAP99, GSTO2, KLK10, COX6B2, RPLP0, DNAH1, LANCL1, SERPINE2, NDUFB3, GNPDA2, DRC10, A2ML1, RIBC2, ARHGDIA, SRSF1, TK2, APOD, CAPN11, CABCOCO1, EFCAB5, CRYZ, HSPB1, PHPT1, TPR, TSPAN8, CFAP74, IZUMO4, NDUFA12, LXN, HMGCS2, FAM3B, VPS26A, LPP, RSPH3, DNALI1, NDUFA9, PADI1, VAT1, EIF3H, CISD1, UBE2D2, CMPK1, TRAPPC8, CFAP161, NDUFB11, HINT3, PRSS37, CST11, TNFAIP2, DRC9, ENO3, PSMC5, RALGAPA1, D2HGDH, CBR4, TUBB6, DNAJC5B, VAMP3, HSCB, BAG2, CES1, PSMB1, TTC29, PRKACA, NUP188, PRDX5, PGM1, PITPNA, HNRNPA3, DDX39B, LRRC74A, RAB18, ACRBP, CCDC39, TEKT4, SERPINB8, CARS2, SND1, NAGA, NME2, ANXA7, TXNRD2, HBB, DRC5, XPO7, ALMS1, OXSM, SPINK2, RGN, ANXA1, CTNNA1, FXN, SEC23A, NPEPL1, VDAC1, ATP1A4, PSAP, GNB1, PDHB, LRRC34, CFAP20, NDUFA6, TMEM209, PSMD12, TEKT3, SPACA9, CTPS2, XPNPEP1, ODF2, ALPL, DDAH2, RAB4A, FN1, TBC1D21, JUP, RPL17-C18orf32, GBE1, TUBB4A, TSSK6, GPHN, SARS2, KRT78, CALR, PPP2R2A, DNAH5, CIMAP1B, CEP128, MAOA, PHYKPL, S100A2, MTCH2, ATP5F1C, SPAG8, PRUNE1, PDZD9, ADAM7, RPS3A, PGK1, VARS2, DNM2, VDAC3, MPI, DCTN1, WDR93, HEXB, TMED4, OSBP2, HSPA4, DRC7, SORT1, CPT1B, VTN, NFS1, RAB11A, CIMAP1A, YWHAQ, PSMA2, NUDT5, ALDH1A3, DNAJC11, ATP6V1A, PTRH2, PSMF1, UBR4, KRT80, SLC25A12, TRAPPC3, CT83, RALA, MYH14, NDUFAB1, DPY30, ACOT9, P4HB, PPIA, SSNA1, LCP1, GSTZ1, GRIPAP1, NUP98, PRPS1L1, GLUD1, NDUFC2, SCCPDH, NDUFS5, DNPEP, GNPDA1, ACSL1, BCS1L, HAL, MMP2, CAPNS1, ACTRT2, RPL30, TEKTL1, ARMC3, GSK3A, CCT8, RDX, LYPLA1, PGP, ACTR2, ALDH7A1, CDSN, AKAP4, RNASE4, PEBP1, NDUFV1, SLFNL1, DPP3, ITM2B, ATP12A, MROH2B, MDH1, RNASE6, DYNC1I2, PPP2CA, EIF3I, PRPS2, COPB2, SAXO6, UFD1, TCN2, NUP54, NPC2, HSD17B4, MTPN, ALDH4A1, NDRG1, CTSL, CFAP263, PSMD11, STRAP, PHB1, VAPA, PPME1, CFAP77, GCA, NDUFA10
